Paper: PMC10664991
Source: Rummagene, which extracts columns of genes from supplementary tables. Genes are given as human symbols even where the study used another organism, and not in the table's order.

Column: sciadv.adj6409.nxml--Enzyme
Caption: long-term cellular responses to hypoxia are mediated by a wide range of oxygen-dependent enzymes (**Table 1**)  List of oxygen-dependent enzymes with their respective KMO2 values.KMO2 (μM), Michaelis constant for molecular oxygen; ADO, 2-aminoethanethiol dioxygenase; PHD, hypoxia-inducible factor prolyl hydroxylase; KDM, jumonji-C domain–containing histone demethylase; FIH, factor-inhibiting hypoxia-inducible factor; TDO, tryptophan 2,3-dioxygenase; IDO, indoleamine-pyrrole 2,3-dioxygenase; CP4H, collagen prolyl 4-hydroxylase; TET, ten-eleven translocation DNA hydroxylase; CYP, cytochrome P450 oxidase; ACOX, acyl coenzyme A oxidase; ERO1-Lα, endoplasmic reticulum oxidoreductase 1-like protein α; COX, cytochrome c oxidaseADOPHD2PHD1PHD3KDM6AKDM4EKDM4A60 μM (164)57 μM (176)KDM4CKDM4BFIHKDM5ATDOIDOCP4HKDM5BKDM5CTET1TET2KDM5DCYP P450 3A4KDM6BKDM3AACOXERO1-LαCOX
Genes (20): ACOX1, ADO, CASR, EGLN1, EGLN2, EGLN3, IDO1, KDM3A, KDM4A, KDM4B, KDM4C, KDM4E, KDM5A, KDM5B, KDM5C, KDM5D, KDM6A, KDM6B, TET1, TET2
